Paper: PMC12830126
Source: Rummagene, which extracts columns of genes from supplementary tables. Genes are given as human symbols even where the study used another organism, and not in the table's order.

Column: main.nxml-Table_2-Genes1
Genes (12): ELOVL2, DIO1, CPT1A, GPX4, FADS2, FADS1, TXNRD2, TXNRD1, GPX1, SELENOP, SELENOH, ELOVL5
